Paper: PMC9689793
Source: Rummagene, which extracts columns of genes from supplementary tables. Genes are given as human symbols even where the study used another organism, and not in the table's order.

Column: foods-11-03582.nxml--SP
Caption: and powder. A total of 85% of samples of dough were determined total aerobic (**Table 6**)  Number of total aerobic bacteria, coliform bacteria, and enterococci in samples of doughlog CFU/gC1C2C3C4C5C6C7
Genes (6): C2 C4A C7 C6 C5 C3
